Paper: PMC5842095
Gene lists read by software from the paper's tables and supplementary files (Rummagene). Names were converted to human gene symbols, whatever the organism studied; row order is not kept.

Column: v1.xml-Table_I-Table_Ia
Genes (14): MT-CO1, COX7C, MT-CO3, COX6A1, COX7A2, COX8A, MT-CO2, COX5B, COX5A, COX7B, COX6B1, COX6C, COXFA4, COX4I1
